Paper: PMC11978772
Source: Rummagene, which extracts columns of genes from supplementary tables. Genes are given as human symbols even where the study used another organism, and not in the table's order.

Column: 41598_2025_Article_95678.nxml-Table_2-Unnamed_0; 41598_2025_Article_95678.nxml-Table_3-Unnamed_0; 41598_2025_Article_95678.nxml-Table_5-Unnamed_0
Genes (8): ATP5PF, F10, F2, F3, F5, F7, F8, F9
